Paper: PMC8724221
Gene lists read by software from the paper's tables and supplementary files (Rummagene). Names were converted to human gene symbols, whatever the organism studied; row order is not kept.

Column: 10434_2021_10771_MOESM3_ESM.xlsx-Supplementary_Table_2A-associated_gene
Caption: Supplementary file3 (XLSX 63 kb)
Genes (33): TMOD1 STARD3 PLCE1 INSR CDKN1A TNFRSF11B VEGFA NFKB1 MUC1 TCF7L2 BARX1 TNFRSF11A CXCL8 EZH2 IL1A IL3 ERCC5 AKT1 ASH1L TBX5 MGMT PPP1CA EED PSCA CFTR MDM4 IL2 SATB2 FOXF1 IL1B KDR TIMP3 CRTC1

Column: 10434_2021_10771_MOESM3_ESM.xlsx-Supplementary_Table_4B-Esophagus_-_Gastroesophageal_Junction
Caption: Supplementary file3 (XLSX 63 kb)
Genes (46): GSDMA TCAP IKZF3 CSF3 NEUROD2 WIPF2 CACNB1 PIP4K2B PLXDC1 TOP2A CASC3 GRB7 CCR7 SMARCE1 CDK12 RPL23 FBXL20 PSMD3 IGFBP4 MIEN1 RARA MED24 RAPGEFL1 LASP1NB PPP1R1B CDC6 STARD3 MED1 STAC2 PCGF2 EPOP LASP1 PGAP3 NR1D1 MLLT6 ERBB2 TNS4 ORMDL3 MSL1 CISD3 CWC25 GSDMB THRA RPL19 PSMB3 PNMT

Column: 10434_2021_Article_10771.nxml--Associated_gene
Caption: were identified in the literature search, were analyzed by univariate survival analysis (Supplementary Table **2**)  SNPs with significant differences for overall survival on univariate testing, sorted by chromosome positionASH1LVEGFR2LINC00208MGMTSTARD3CRTC1
Genes (5): ASH1L KDR MGMT STARD3 CRTC1
